Source: Rummagene, which extracts columns of genes from supplementary tables. Genes are given as human symbols even where the study used another organism, and not in the table's order.

Genes (14): ASCC3 ATF3 ATP2B2 DCN DGAT2 HSPA1A IMPACT LONP2 MT3 MT4 PIK3IP1 SMYD1 TPM3 UCHL1
Column: 1471-2164-11-344-S5.XLS-Feuil1-Gene_symbol
Caption: (Bio-Rad). We designed primers specific to the chicken sequence recognized by the microarray for 1**5**  Additional file 5Primer sequences used for qPCR. This file provides, for each tested gene, the corresponding Affymetrix probe set ID, the primer sequences used for qPCR and the fold changes and p-values from the microarray and qPCR  Click here for file

Paper: PMC2901317
